Gene lists read by software from the paper's tables and supplementary files (Rummagene). Names were converted to human gene symbols, whatever the organism studied; row order is not kept.

Genes (162): ADAMTS9 ADGRB3 AFF1 ALK ANGPT1 ANKRD44 ANO2 ARHGAP33 ARK2C ARPP21 ARX ATOH8 BACH2 BCL11A CACNA1E CAMK4 CCSER1 CDHR3 CELF2 CFAP54 CHRM2 CNTN5 CNTN6 COL24A1 CRACD CRISPLD1 CTTNBP2 CUX2 CXXC5 DAB1 DLG2 DLGAP1 DNAJC1 DOK6 DYNC1I1 EGFR ELAPOR1 ELAVL2 ELMO1 EMX1 EPHA3 EYA2 FAT4 FOXG1 FUT9 GNG2 GREB1 GRIA1 GRIA3 GRIP2 GRM8 HECW1 HIBADH HIVEP3 HMGA2 HS3ST4 IGDCC3 IGF2 IGSF21 ILDR2 INPP4B INSYN2B JPH1 KCNB2 KCNH1 KCNH7 KCNH8 KCNQ3 KCNQ5 KIAA1958 KIF5C LAMA4 LGR4 LHX2 LIMCH1 LIMS1 LRRC3B LRRIQ1 MAML2 MAP1B MAP2 MBNL3 MEIS1 MEIS2 MGAT4C MN1 MOXD1 MPPED2 MTMR7 NAALADL2 NCAM1 NCAN NDST4 NEBL NEDD4L NEGR1 NELL2 NEXMIF NFIB NIBAN1 NMNAT2 NRG1 NRP1 PBX3 PDE1A PDZRN3 PGBD5 PHACTR1 PLD5 PLXNA2 PLXNA4 PPP2R2B PRKCE PRMT8 PTCHD4 PTPRD RAB3C RALYL RBFOX3 RFX4 ROBO2 ROBO3 RORA RUNX1T1 RYR3 SAMD5 SCN3A SCN8A SCUBE1 SDC2 SEZ6L SHANK2 SHC3 SHROOM4 SLC1A2 SLC24A2 SLC4A10 SLCO5A1 SLIT1 SMAD3 SOBP SORCS1 SORL1 SOX5 SPATA6 SPIRE1 SPOCK3 STK33 SYCP2L TANC2 TCF4 THSD4 TIAM2 TLL2 TMEM132B TRABD2B TRIM67 WSCD2 XKR4 ZFHX3 ZNF521 ZNRF3
Column: jciinsight-10-194445-s133.xlsx-NPCs-Unnamed_0

Genes (130): ADAMTS18 ADGRB3 AFAP1 AFDN AFF3 AGAP1 ALK ANK3 ANKRD44 ANKRD6 ANKS1B ARPP21 BCL11A BCL11B BICD1 BMP5 CACNA1E CAMK4 CCSER1 CDH20 CELF2 CEP112 CERS6 CLVS1 CLYBL CNKSR2 CNTN5 CRABP1 CRYBG3 CTTNBP2 CYYR1 DAB1 DLGAP1 DOCK9 DOK6 DPYSL3 EBF1 EBF3 ELAPOR1 ELN EML6 EMX1 EPHA3 ERBB4 EYA2 FAT4 FUT9 GPRIN3 GREB1L GRIA1 GRIA2 GRM5 GRM8 GUCY1A2 HECW1 HOXB3 HS3ST5 IGSF21 INPP4B KALRN KCNH7 KCNJ3 KCNQ3 KCNQ5 KLHL1 LRP8 LRRN1 MAN1C1 MEIS1 MPPED2 NAV3 NCALD NCAM1 NDST4 NFIB NKD1 NRG1 NRP1 NRXN1 PBX3 PDE1A PDLIM5 PDZRN3 PDZRN4 PHACTR3 PIEZO2 PLCB1 PLXDC2 PLXNA2 PLXNA4 PPP2R2B PTPRZ1 RBFOX3 RBMS3 RELN RIN2 ROBO3 ROR2 SAMD5 SCN3A SDK2 SEZ6 SGCD SH3BP4 SH3GL2 SLC1A2 SLC22A15 SLC24A2 SLC4A10 SLCO5A1 SLIT1 SORL1 SOX5 SPIRE1 SRGAP1 TANC2 TBR1 TCF4 TIAM2 TMEM132B TMEM132C TMEM178B TOX3 TSHZ2 UNC5B XKR4 ZFHX3 ZIC1 ZNF521 ZNF536
Column: jciinsight-10-194445-s133.xlsx-IPCs-Unnamed_0

Genes (92): ADAMTS3 AFDN AFF3 ANGPT1 ANKRD44 ANKS1B ARPP21 B3GAT1 BCL11B BICD1 CACNA1E CAMK4 CCSER1 CDHR3 CELF2 CELF4 CHST1 CLYBL COL1A2 CPNE8 CTTNBP2 DAB1 DIPK2A DLGAP1 DOK6 DYNC1I1 EBF1 EBF3 ELAPOR1 EPHA3 ERBB4 FANK1 FRMD3 GABRG3 GALNT7 GREB1L GRIK3 GRM8 H2AC6 HECW1 HIVEP3 HS3ST4 IGSF21 KCNB2 KCNH7 KCNQ5 KIAA1958 LIMCH1 LRRC7 LRRN1 MEIS1 MEST MGAT4C MPPED2 MYO1B MYT1L NBEA NEGR1 NFIB NRP1 PAM PBX3 PDE1A PLXNA2 PPP2R2B PTPRZ1 RASSF8 RBFOX1 RBFOX3 RBMS3 ROR2 SAMD5 SEMA5A SEZ6 SGCD SLC24A2 SLC4A10 SOX5 SPARCL1 SPIRE1 SYT1 TCF4 TCF7L2 TENM1 TIAM2 TOX3 WLS WNT5A ZEB2 ZFHX3 ZIC1 ZIC4
Column: jciinsight-10-194445-s133.xlsx-Proj_neurons-Unnamed_0

Genes (963): ABL1 ABL2 ACACB ACE ACKR1 ACKR3 ACKR4 ACP5 ACTA2 ACTG2 ACVR1 ACVR1B ACVR2A ACVRL1 ADGRA2 ADGRA3 ADGRE2 ADGRE5 ADGRF1 ADGRF3 ADGRF5 ADGRG1 ADGRG3 ADGRG5 ADGRG6 ADGRL1 ADGRL2 ADGRL4 ADGRV1 ADIPOQ ADIRF ADM2 AGR2 AHI1 AHR AIF1 AKT1 ALCAM ALOX5AP ANGPT1 ANGPT2 ANGPTL1 ANKRD1 ANXA1 ANXA2 ANXA4 APOA1 APOC1 APOD APOE APP AQP3 AR AREG ARF1 ARG1 ARHGDIB ARID5B ATF3 ATG10 ATG12 ATG5 ATM ATP5F1B ATP5F1E ATR AXL AZGP1 AZU1 B2M B3GNT7 BAG3 BASP1 BAX BBLN BCL2 BCL2L1 BECN1 BEST1 BGN BID BIRC3 BIRC5 BMP1 BMP2 BMP3 BMP4 BMP5 BMP7 BMPR1A BMPR2 BRAF BRCA1 BST1 BST2 BTF3 BTG1 BTK C11orf96 C1QA C1QB C1QC C5AR2 CACNA1C CALB1 CALD1 CALM1 CALM2 CALM3 CAMP CASP3 CASP8 CASR CAV1 CCDC80 CCL11 CCL13 CCL15 CCL17 CCL18 CCL19 CCL2 CCL20 CCL21 CCL22 CCL26 CCL28 CCL5 CCL8 CCND1 CCR1 CCR10 CCR2 CCR5 CCR7 CCRL2 CD14 CD163 CD164 CD19 CD1C CD2 CD209 CD22 CD24 CD27 CD274 CD276 CD28 CD300A CD33 CD34 CD36 CD37 CD38 CD3D CD3E CD3G CD4 CD40 CD40LG CD44 CD47 CD48 CD52 CD53 CD55 CD58 CD59 CD5L CD63 CD68 CD69 CD70 CD74 CD79A CD80 CD81 CD83 CD84 CD86 CD8A CD8B CD9 CD93 CDH1 CDH11 CDH19 CDH5 CDKN1A CDKN3 CEACAM1 CEACAM6 CELSR1 CELSR2 CENPF CFD CFLAR CHEK1 CHEK2 CHI3L1 CIDEA CIITA CLCF1 CLDN4 CLEC10A CLEC12A CLEC14A CLEC1A CLEC2B CLEC2D CLEC4A CLEC4D CLEC4E CLEC5A CLEC7A CLOCK CLU CMKLR1 CNTFR COL11A1 COL12A1 COL14A1 COL15A1 COL16A1 COL17A1 COL18A1 COL1A1 COL1A2 COL21A1 COL27A1 COL3A1 COL4A1 COL4A2 COL4A5 COL5A1 COL5A2 COL5A3 COL6A1 COL6A2 COL6A3 COL8A1 COL9A2 COL9A3 COTL1 COX4I2 COXFA4L2 CPA3 CPB1 CRIP1 CRP CRYAB CSF1 CSF1R CSF2 CSF2RA CSF2RB CSF3 CSF3R CSHL1 CSK CSPG4 CST7 CSTB CTLA4 CTNNB1 CTSD CTSG CTSW CUZD1 CX3CL1 CX3CR1 CXCL10 CXCL12 CXCL13 CXCL14 CXCL16 CXCL17 CXCL5 CXCL8 CXCL9 CXCR1 CXCR2 CXCR3 CXCR4 CXCR5 CXCR6 CYP1B1 CYP2U1 CYSTM1 DCN DDC DDIT3 DDR1 DDR2 DHRS2 DLL1 DLL4 DMBT1 DNMT1 DNMT3A DPP4 DPT DST DUSP1 DUSP2 DUSP4 DUSP5 DUSP6 EFNA1 EFNA4 EFNA5 EFNB1 EFNB2 EGF EGFR ELANE EMP3 ENG ENO1 ENTPD1 EOMES EPCAM EPHA2 EPHA3 EPHA4 EPHA7 EPHB2 EPHB3 EPHB4 EPHB6 EPOR ERBB2 ERBB3 ESAM ESR1 ETS1 ETV4 ETV5 EZH2 EZR FABP4 FABP5 FAP FAS FASLG FASN FAU FCER1G FCGBP FCRLA FES FFAR2 FFAR3 FFAR4 FGF1 FGF12 FGF13 FGF18 FGF2 FGF7 FGF9 FGFR1 FGFR2 FGFR3 FGG FGR FHIT FKBP11 FKBP5 FLT1 FLT3LG FN1 FOS FOXF1 FOXP3 FPR1 FYB1 FYN FZD1 FZD3 FZD4 FZD5 FZD6 FZD7 FZD8 G0S2 G6PD GADD45B GAS6 GATA3 GC GCG GDF15 GLUD1 GLUL GNLY GPBAR1 GPER1 GPNMB GPR183 GPX1 GPX3 GSK3B GSN GSTP1 GZMA GZMB GZMH GZMK H2AZ1 H4C3 HAVCR2 HBB HCK HCST HDAC1 HDAC11 HDAC3 HDAC4 HDAC5 HEXB HEY1 HGF HIF1A HILPDA HLA-DPA1 HLA-DPB1 HLA-DQA1 HLA-DRA HMGB2 HMGCS1 HMGN2 HPGDS HSD17B2 HSP90AA1 HSP90AB1 HSP90B1 HSPB1 HSPG2 HTT IAPP ICA1 ICAM1 ICAM2 ICAM3 ICOS ICOSLG IDO1 IER3 IFI27 IFI44L IFI6 IFIH1 IFIT1 IFIT3 IFITM1 IFITM3 IFNAR1 IFNAR2 IFNG IFNGR1 IFNGR2 IGF1 IGF1R IGF2 IGF2R IGFBP3 IGFBP5 IGFBP6 IGFBP7 IKZF3 IL10 IL10RA IL10RB IL11 IL11RA IL12A IL12B IL12RB1 IL12RB2 IL13RA1 IL15 IL15RA IL16 IL17A IL17B IL17D IL17RA IL17RB IL17RE IL18 IL18R1 IL1A IL1B IL1R1 IL1R2 IL1RAP IL1RN IL2 IL20 IL20RA IL22RA1 IL23A IL24 IL27RA IL2RA IL2RB IL2RG IL32 IL33 IL33R IL34 IL36G IL3RA IL4R IL6 IL6R IL6ST IL7 IL7R INHA INHBA INHBB INS INSIG1 INSR IRF3 IRF4 ISG15 ITGA1 ITGA2 ITGA3 ITGA5 ITGA6 ITGA8 ITGA9 ITGAE ITGAL ITGAM ITGAV ITGAX ITGB1 ITGB2 ITGB4 ITGB5 ITGB6 ITGB8 ITK ITM2A ITM2B JAG1 JAK1 JAK2 JCHAIN JUN JUNB KDR KIT KITLG KLF2 KLK3 KLRB1 KLRF1 KLRK1 KRAS KRT1 KRT10 KRT13 KRT14 KRT15 KRT16 KRT17 KRT18 KRT19 KRT20 KRT23 KRT4 KRT5 KRT7 KRT8 KRT80 KRT86 LAG3 LAIR1 LAMA4 LAMP2 LAMP3 LCN2 LDB2 LDHA LDLR LEFTY1 LEP LGALS1 LGALS3 LGALS3BP LGALS9 LGR5 LIF LIFR LMNA LMTK1 LPAR5 LTB LTBR LTF LUM LY6D LY75 LYN LYVE1 LYZ MAF MAML2 MAP2K1 MAPK13 MAPK14 MARCKSL1 MARCO MB MECOM MERTK MET MFAP5 MGP MIF MKI67 MMP1 MMP12 MMP14 MMP19 MMP2 MMP7 MMP9 MPO MRC1 MRC2 MS4A1 MS4A4A MS4A6A MSMB MSR1 MST1R MT1X MT2A MTOR MX1 MXRA8 MYC MYH11 MYH6 MYL12A MYL4 MYL7 MYL9 MZB1 NACA NANOG NCAM1 NCR1 NDRG1 NELL2 NFKB1 NFKBIA NGFR NKG7 NLRC4 NLRC5 NLRP1 NLRP2 NLRP3 NOD2 NOSIP NOTCH1 NOTCH2 NOTCH3 NPPC NPR1 NPR2 NPR3 NR1H2 NR1H3 NR2F2 NR3C1 NRG1 NRXN1 NRXN3 NTRK2 NUPR1 NUSAP1 OAS1 OAS2 OAS3 OASL OLFM4 OLR1 OSM OSMR P2RX5 PARP1 PCNA PDCD1 PDCD1LG2 PDGFA PDGFB PDGFC PDGFD PDGFRA PDGFRB PDS5A PECAM1 PFN1 PGF PGK1 PGR PHLDA2 PIGR PLAC8 PLAC9 PLCG1 PLD3 PNOC POU5F1 PPARA PPARD PPARG PPIA PRF1 PROX1 PRSS2 PRTN3 PSAP PSCA PSD3 PTEN PTGDR2 PTGDS PTGES PTGES2 PTGES3 PTGIS PTGS1 PTGS2 PTK2 PTK6 PTPRC PTPRCAP PTTG1 PXDN QRFPR RAC1 RAC2 RACK1 RAG1 RAMP1 RAMP2 RAMP3 RARA RARB RARG RARRES1 RARRES2 RB1 RBM47 RBPJ REG1A RELA RELT RGCC RGS1 RGS13 RGS2 RGS5 RIGI RNF43 ROR1 RORA RPL21 RPL22 RPL32 RPL34 RPL37 RPS4Y1 RSPO3 RUNX3 RXRA RXRB RYK RYR2 S100A10 S100A2 S100A4 S100A6 S100A8 S100A9 S100B S100P SAT1 SCG5 SCGB3A1 SEC23A SEC61G SELENOP SELL SELPLG SERPINA1 SERPINA3 SERPINB5 SERPINH1 SFN SH3BGRL3 SIGIRR SLA SLC2A1 SLC40A1 SLCO2B1 SLPI SMAD2 SMAD3 SMAD4 SMARCB1 SMO SNAI1 SNAI2 SOD1 SOD2 SORBS1 SOSTDC1 SOX2 SOX4 SOX9 SPARCL1 SPINK1 SPOCK2 SPP1 SPRY2 SPRY4 SQLE SQSTM1 SRC SREBF1 SRGN SRSF2 SST ST6GAL1 ST6GALNAC3 STAT1 STAT3 STAT4 STAT5A STAT5B STAT6 STMN1 SYK TACSTD2 TAGLN TAP1 TAP2 TBX21 TCAP TCF7 TCL1A TEK TFEB TGFB1 TGFB2 TGFB3 TGFBI TGFBR1 TGFBR2 THBS1 THBS2 THSD4 TIE1 TIGIT TIMP1 TLR1 TLR2 TLR3 TLR4 TLR5 TLR7 TLR8 TM4SF1 TNF TNFAIP6 TNFRSF10A TNFRSF10B TNFRSF10D TNFRSF11A TNFRSF11B TNFRSF12A TNFRSF13B TNFRSF14 TNFRSF17 TNFRSF18 TNFRSF19 TNFRSF1A TNFRSF1B TNFRSF21 TNFRSF4 TNFRSF9 TNFSF10 TNFSF12 TNFSF13B TNFSF14 TNFSF15 TNFSF4 TNFSF8 TNFSF9 TNNC1 TNNT2 TOP2A TOX TP53 TPI1 TPM1 TPM2 TPT1 TSC22D1 TSHZ2 TTN TTR TUBB TUBB4B TWIST1 TWIST2 TXK TYK2 TYMS TYROBP UBA52 UBE2C UPK3A VCAM1 VCAN VEGFA VEGFB VEGFC VEGFD VHL VIM VPREB3 VSIR VTN VWA1 VWF WIF1 WNT10B WNT11 WNT3 WNT5A WNT5B WNT7A WNT7B WNT9A XBP1 XKR4 YBX3 YES1 ZBTB16 ZFP36
Column: jciinsight-10-194445-s134.xlsx-Universal_Characterization_pan-CosMx_Universal_Cell_Characterization_Panel_-_Annotations

Genes (10): C5AR2 COL1A1 COL9A3 FFAR3 GPX1 KRT16 KRT86 PLD3 PPIA TXK
Column: jciinsight-10-194445-s135.xlsx-Sheet1-Unnamed_6

Genes (54): ADIRF APOE C5AR2 CCL15 CCL17 CCL18 CD8A CFD COL16A1 COL1A1 COL1A2 COL3A1 COL9A3 CSK CXCL12 CXCL5 DHRS2 ELANE FFAR3 G0S2 GPX1 ICOSLG IFI6 IGF2 IGFBP7 IL17D IL34 KLF2 KLK3 KRT14 KRT16 KRT17 KRT86 MAP2K1 MMP7 PHLDA2 PLAC9 PLD3 PPIA RAMP1 RPL21 RPL32 RPL34 RPL37 SNAI1 SOX4 SPOCK2 TCAP TNFRSF14 TWIST2 TXK WNT7B XKR4 ZFP36
Column: jciinsight-10-194445-s135.xlsx-Sheet1-Unnamed_28

Genes (2111): A2M ABAT ABCA7 ABCA8 ABCB1 ABCC9 ABHD17C ABHD3 ABHD4 ABLIM3 ABTB3 ACACB ACAD8 ACBD7 ACCS ACER2 ACKR3 ACTA1 ACTA2 ACTC1 ACTG2 ACTN2 ACTR3B ADA2 ADAM19 ADAM22 ADAM23 ADAMTS1 ADAMTS16 ADAMTS9 ADAMTSL1 ADAMTSL3 ADAP2 ADCK2 ADCY2 ADCY7 ADD2 ADGRA1 ADGRA2 ADGRB1 ADGRB2 ADGRB3 ADGRL4 ADGRV1 ADM2 ADORA1 ADORA2B ADRA1B ADSS1 AFDN AFF2 AFF3 AFG2A AHI1 AHR AIM2 AIRIM AJAP1 AK1 AK4 AK5 AK7 AKAP1 AKAP3 AKAP6 AKAP7 ALCAM ALDH1B1 ALDH1L2 ALDH3A2 ALG10B ALKBH3 ALKBH4 ALOX5 ALOX5AP ALPK3 ALS2CL AMACR AMER2 AMH AMIGO1 AMOT AMT AMY2B ANGPTL4 ANK1 ANKEF1 ANKH ANKRD13B ANKRD23 ANKRD34A ANKRD44 ANKRD6 ANKRD63 ANO4 ANO9 ANOS1 ANTKMT ANXA4 AP3B2 APBB2 APC2 APLN APOL2 APOL6 APOLD1 AQP1 ARC ARFGAP1 ARHGAP18 ARHGAP19 ARHGAP31 ARHGAP33 ARHGDIB ARHGEF19 ARHGEF25 ARHGEF26 ARHGEF39 ARHGEF4 ARID3A ARK2C ARL17A ARL4A ARL4C ARRB2 ARRDC4 ARSA ARSD ARSI ARSJ ARX ASB13 ASCL1 ASF1B ASGR1 ASIC1 ASNS ASPNAT ASRGL1 ASTN1 ATAD2 ATG10 ATG16L2 ATP10A ATP1A3 ATP1B1 ATP1B2 ATP5F1C ATP6V0E2 ATP6V1G2 ATP8A1 ATP8A2 ATP8B1 ATXN7L1 AUNIP B3GALT2 B3GALT5 B3GALT9 B3GAT1 B9D1 B9D2 BAALC BCHE BCL11A BCL2 BCL2L11 BCL9L BCR BDNF BEND5 BEND6 BEX5 BGN BHLHE40 BICC1 BICDL1 BLACAT1 BLM BMAL1 BMF BMP1 BMP2 BMP8B BNC2 BRCA1 BRCA2 BRIP1 BRME1 BRSK2 BSN BST1 BTBD8 BTN3A2 BUB1 C11orf71 C15orf40 C16orf95 C18orf54 C19orf44 C1R C1RL C1orf21 C1orf216 C1orf226 C21orf58 C2CD4C C2orf72 C3orf52 C3orf70 C5 C5orf46 C6orf118 C6orf132 C6orf141 C9orf40 CA14 CA2 CA8 CABLES1 CABLES2 CABP7 CACNA2D1 CACNA2D2 CACNB4 CACNG4 CADM2 CADPS CALB1 CALCR CALHM5 CALM1 CALU CAMK4 CAMKMT CAMKV CAPS2 CARD11 CARMIL1 CARMIL3 CASP8 CASTOR2 CBARP CBFA2T3 CBS CBX2 CBX7 CCDC13 CCDC136 CCDC146 CCDC152 CCDC157 CCDC160 CCDC177 CCDC181 CCDC184 CCDC191 CCDC3 CCDC30 CCDC32 CCDC34 CCDC40 CCDC69 CCDC74B CCDC80 CCDC88B CCDC88C CCNA1 CCND1 CCPG1 CCZ1B CD2AP CD44 CD47 CD59 CD83 CD93 CDADC1 CDC14A CDC25A CDC42EP1 CDC42EP3 CDC42EP5 CDC45 CDC6 CDC7 CDCA5 CDH11 CDH13 CDH20 CDH23 CDH7 CDHR3 CDK10 CDK11A CDK5R1 CDK5R2 CDKN1C CDKN2B CDO1 CDR2 CDT1 CEBPB CELF3 CELF4 CELF5 CELSR2 CENATAC CEND1 CENPA CENPI CENPK CENPM CENPQ CENPV CENPW CENPX CEP131 CEP15 CEP162 CEP43 CEP78 CERCAM CERS4 CES1 CFAP20DC CFAP263 CFAP298-TCP10L CFAP300 CFAP36 CFAP418 CFAP70 CFAP91 CFAP92 CHAC1 CHAC2 CHAF1A CHD1 CHD7 CHDH CHGB CHIC2 CHL1 CHN1 CHODL CHRM3 CHRNA3 CHRNA7 CHRNA9 CHRNB2 CHRNB4 CHST8 CHSY3 CHTF18 CIMAP3 CIP2A CISD3 CKAP2L CKB CLBA1 CLCF1 CLCN5 CLDN23 CLDN6 CLEC18C CLGN CLMN CLSPN CLSTN2 CLTCL1 CLU CLVS1 CLVS2 CLXN CLYBL CNIH2 CNKSR2 CNN1 CNR1 CNTN2 CNTN3 CNTN4 CNTN5 CNTN6 CNTNAP2 COBL COCH COL18A1 COL1A1 COL24A1 COL25A1 COL3A1 COL4A1 COL4A2 COL5A1 COL5A2 COL8A1 COL9A1 COL9A2 COL9A3 COLEC12 COMT COQ2 CORO2A CP CPE CPEB1 CPEB3 CPLX2 CPM CPNE1 CPQ CPS1 CPT1A CPT1C CRABP1 CRACR2A CRB1 CREB3L1 CREB3L2 CREB3L4 CRIP1 CROCC CROT CRYAB CRYBG2 CRYBG3 CRYZ CSMD2 CSPG4 CSRNP3 CTH CTNNA2 CTNNA3 CTNND2 CTSB CTSC CTSH CTSV CTTNBP2 CTXN1 CUX2 CXADR CXCL5 CXCR4 CXXC4 CYB5R2 CYP1B1 CYP4V2 CYP7B1 CYRIA CYTH1 D2HGDH DAAM1 DAB1 DAB2 DACH1 DACT1 DCBLD1 DCBLD2 DCC DCHS2 DCX DDIAS DDR2 DDX11 DEK DENND1A DENND6B DEPDC1B DEPP1 DERL3 DGCR6 DHFR DHRS13 DIO2 DIO3 DIPK1A DIPK2A DIRAS2 DISC1 DISP2 DKK2 DLC1 DLG2 DLGAP3 DLK1 DLL1 DLL3 DLX1 DMD DMRTA1 DMRTA2 DNAAF11 DNAH6 DNAJC1 DNAJC15 DNALI1 DNASE1L1 DNASE2 DNER DNMBP DNMT1 DOC2A DOCK10 DOCK9 DOK5 DPF1 DPP10 DPP6 DPYSL2 DPYSL5 DRAXIN DRC3 DRD4 DSC3 DSCC1 DSG2 DSN1 DSP DSTN DTL DTX1 DTX4 DUSP15 DUSP22 DUSP26 DYNC1I1 DYNC2I2 DYNLT2B DYRK3 DYSF E2F1 E2F2 E2F7 E2F8 EBF3 ECE1 ECM1 EDA EDEM2 EDIL3 EDN1 EDNRB EEPD1 EFEMP1 EFHC1 EFHD1 EFNA1 EGR2 EGR3 EHD2 EIF4EBP1 ELAPOR1 ELAVL2 ELAVL3 ELAVL4 ELF3 ELF4 ELK3 ELN ELOVL1 ELOVL6 EME1 EMID1 EMILIN2 EMILIN3 EML6 EMP1 EMX2 ENHO ENKD1 ENOSF1 ENOX1 ENPP2 EOGT EPAS1 EPB41 EPCIP EPHA3 EPHA7 EPHB1 EPHB3 EPHX1 EPS8L2 ERAP2 ERBB4 ERCC6L ERMP1 ESAM ESCO2 ESM1 ESPL1 ETV1 ETV4 EXD3 EXO1 EXOC2 EXOSC3 EXT1 EYA2 F10 F2RL1 F8A1 FAAH FABP7 FAM107A FAM107B FAM110A FAM111B FAM114A1 FAM117A FAM124A FAM135A FAM149A FAM167A FAM177A1 FAM181A FAM184A FAM222A FAM81A FAM86B1 FAM89A FANCA FANCB FANCD2 FANCG FANCI FANCM FAT4 FAXC FBF1 FBLIM1 FBLN2 FBLN7 FBN1 FBN3 FBXO16 FBXO27 FBXW10B FBXW9 FCHO1 FDXR FEN1 FEZF1 FGD4 FGF1 FGF12 FGF13 FGFBP3 FGFR3 FHDC1 FHIP1A FHL2 FHL3 FILIP1 FILIP1L FLNB FLRT2 FLRT3 FLT4 FLYWCH1 FMN2 FN1 FNDC1 FNDC3B FNDC5 FNDC9 FOXC2 FOXG1 FOXJ1 FOXL1 FOXP1 FOXP2 FPGT FRAS1 FREM2 FRMD3 FRMD6 FRMPD3 FSD1L FSIP2 FSTL3 FURIN FUT8 FUT9 FUZ FXYD5 FZD3 FZD6 FZD7 FZD8 GAA GABRA3 GABRE GAD1 GADD45B GADD45G GAL3ST3 GALNT10 GALNT16 GALNT18 GAMT GAP43 GAREM2 GARNL3 GARS1 GAS6 GASK1B GATD3 GATM GCC2 GCHFR GCNT1 GCNT2 GDAP1 GDF5 GDF6 GDNF GGCT GGH GHR GINS1 GINS2 GINS3 GINS4 GK GLB1L2 GLB1L3 GLDC GLI3 GLIPR2 GLRX GMNN GNAO1 GNB1L GNG2 GNG4 GNG5B GNG7 GOLGA6L4 GOLGA6L9 GOLGA8H GOLGA8K GPC6 GPM6A GPM6B GPR153 GPR155 GPR162 GPR19 GPR3 GPR50 GPR63 GPR85 GPRC5B GPRC5C GPRIN1 GPRIN2 GPSM3 GRAMD1C GREB1 GREM1 GRIA1 GRIA2 GRIA4 GRIK2 GRIK4 GRIK5 GRIN2A GRIN2B GRIP2 GRM3 GSE1 GSTM3 GSTM4 GSTT2B GTF2H5 GTSE1 GVQW3 GXYLT2 GYG1 GYG2 H1-10 H2AC25 H2AX H4C14 HAP1 HAPLN3 HAPSTR2 HAS3 HASPIN HAT1 HAUS5 HAUS8 HBEGF HCN2 HCN3 HDHD3 HELLS HERPUD1 HES5 HES6 HEXIM2 HEY1 HEYL HGSNAT HHIPL1 HID1 HIF3A HILPDA HIP1 HIRIP3 HKDC1 HLA-C HLA-DPA1 HLA-DPB1 HMCN1 HMGA2 HMGN5 HOGA1 HRK HROB HSD11B1L HSDL2 HSPA14 HSPA2 HSPA4L HSPB8 HTR1B HVCN1 HYDIN ICA1L ICAM3 ID2 ID4 IFITM2 IFITM3 IFT70B IFT81 IGDCC3 IGF2 IGFBP4 IGFBP7 IGLON5 IGSF11 IGSF9 IKZF2 IL11 IL13RA2 IL17RB IL18 IL1A IL32 ILDR2 INA INHBA INPP5F INSM1 IP6K3 IQCC IQCK IRF2 IRS1 IRS2 IRS4 ISLR2 ISOC1 ISY1-RAB43 ITGA1 ITGA11 ITGA2 ITGA3 ITGA5 ITGAV ITGB1 ITGB3 ITGB3BP ITGB8 ITIH5 ITPK1 ITPR1 ITPR2 JAG1 JCAD JMJD7-PLA2G4B JPH2 JUNB JUP KANK1 KATNAL2 KBTBD4 KCNA2 KCNAB1 KCNAB2 KCNAB3 KCNB1 KCNC1 KCNC4 KCNF1 KCNG1 KCNH2 KCNH5 KCNH8 KCNJ4 KCNJ8 KCNK10 KCNK2 KCNMA1 KCNMB1 KCNN1 KCNN3 KCNQ2 KCNQ4 KDM4D KHDRBS2 KHDRBS3 KHK KIAA1217 KIF15 KIF18B KIF21A KIF21B KIF24 KIF26A KIF5A KIN KITLG KLF9 KLHDC8A KLHDC9 KLHL14 KLHL25 KLHL35 KLHL5 KNDC1 KNTC1 KRT18 KRT8 L3HYPDH LACC1 LAG3 LAMA4 LAMA5 LAMB1 LAMP3 LDB3 LEF1 LEPR LFNG LGALS3BP LGI2 LGR4 LHPP LHX2 LHX9 LIAS LIF LIFR LIG1 LIMCH1 LIMS1 LIMS2 LIN7A LINGO1 LIPH LIX1 LMBRD2 LMCD1 LMNB1 LMO2 LMO3 LMO7 LOC102723564 LOC102724023 LOC102724200 LOC102724428 LOC102724560 LONRF2 LOX LOXL1 LPAR1 LPCAT2 LPP LRFN1 LRIG3 LRP2 LRP3 LRRC4 LRRC45 LRRC49 LRRC4B LRRC55 LRRC61 LRRC7 LRRC75A LRRC8E LRRIQ1 LRRN3 LRRTM2 LSM4 LTBP2 LUM LUZP2 LY6H LYNX1 LYPD6 MACROD2 MAF MAGI1 MAL2 MAML3 MAN1A2 MAN1C1 MANEAL MANSC1 MAOA MAOB MAP2K6 MAP3K7CL MAP6 MAP7 MAPK10 MAPK15 MAPK4 MAPK8IP1 MAPK8IP2 MAPT MARCHF1 MARK1 MAST1 MASTL MBNL3 MBP MCAM MCC MCF2 MCHR1 MCM10 MCM2 MCM3 MCM4 MCM6 MCM7 MCM8 MCTP1 MDGA1 MDGA2 MDH1B MDP1 MEF2C MEF2D MEGF6 MEIOC MEIS1 MERTK MET METRN METTL24 MFAP2 MFAP5 MFGE8 MGAT4A MGME1 MGMT MGST1 MGST2 MICAL1 MICAL2 MICB MID2 MINDY4 MIS18A MISO1 MKI67 MLLT10 MMP10 MMP14 MMP16 MMP17 MMP2 MMP7 MMRN1 MMS22L MOB3B MOK MORN1 MORN4 MPI MPND MPP1 MPPED2 MPV17L MRAP2 MRI1 MROH8 MRPL57 MSANTD7 MSH2 MSH5 MSI1 MSRB2 MSX2 MT2A MTARC1 MTFR2 MTHFD2 MTHFD2L MTHFS MTMR7 MTSS1 MTTP MTUS1 MUC3A MX1 MXD1 MXRA8 MYADM MYB MYBL2 MYC MYCN MYH9 MYLIP MYLK MYO15B MYO16 MYO1C MYOF MYRF MYT1 MZT2B NAA16 NAMPT NASP NAV3 NBPF11 NBPF19 NBPF3 NBPF8 NCALD NCAM1 NCAM2 NCAN NCAPG NCAPH NCOA7 NCR3LG1 NDRG1 NDRG2 NDST4 NECAB2 NECTIN1 NEFH NEFM NEK11 NEK4 NELL2 NEMP1 NETO1 NEURL1 NEXMIF NEXN NFASC NFATC2 NFE2L3 NFIA NGF NGFR NHLH1 NHLH2 NID2 NIPAL3 NIPAL4 NIPSNAP3B NKAIN3 NKAIN4 NLGN3 NLRC5 NLRP1 NLRP2 NLRX1 NME5 NMNAT2 NMU NNAT NOL4 NOMO2 NOMO3 NOS1AP NOS2 NOTCH2NLA NOTCH2NLC NOVA1 NOVA2 NOX4 NPAS3 NPHP4 NPIPB4 NPIPB7 NPL NPPB NPTN NPTX1 NPTX2 NPY2R NQO2 NR2E1 NR2F1 NR2F2 NR3C2 NR4A1 NRARP NRCAM NRGN NRXN1 NRXN2 NSG2 NSMCE4A NSUN6 NSUN7 NTM NTN4 NTNG1 NTNG2 NTRK2 NTRK3 NUDT1 NUDT13 NUDT17 NUDT7 NUP210 NUP62CL NUSAP1 NUTM2A NXPH2 NYAP1 OARD1 OAS3 OBSL1 OCSTAMP ODAD4 ODC1 OGFRL1 OIP5 OLFM1 OLFM2 OLFML2A OLFML2B ONECUT2 ORC1 ORC6 OSBP2 OSBPL10 OSBPL3 OSMR OTOGL OTUD1 OTX2 OXGR1 OXTR P2RX3 P2RY1 P3H3 P4HA1 P4HA2 PABIR3 PAIP2B PAK5 PALD1 PALM3 PALMD PAPPA PAPSS2 PAQR5 PARD6A PARM1 PARP1 PASK PAX6 PAXBP1 PBK PCBP3 PCDH10 PCDH11X PCDH11Y PCDH17 PCDH18 PCDHA10 PCDHA11 PCDHA3 PCDHA7 PCDHB10 PCDHB12 PCDHB16 PCDHB2 PCDHB3 PCDHB5 PCDHGA10 PCDHGA11 PCDHGB4 PCDHGB6 PCK2 PCLAF PCLO PCNA PCSK2 PCYT1B PDE1B PDE3A PDE4B PDE5A PDE7A PDGFA PDGFC PDGFRB PDIA5 PDK3 PDLIM2 PDLIM3 PDZD2 PDZD4 PDZRN3 PEAR1 PEG10 PELO PEX5L PFKFB4 PFKP PGAP1 PGGHG PGPEP1 PHACTR1 PHACTR3 PHF21B PHGDH PHLDA2 PHLDB2 PHLPP1 PHOSPHO2 PHYH PHYHIPL PI15 PIERCE1 PIEZO1 PIF1 PIGP PIK3AP1 PIK3C2B PIK3IP1 PIM1 PIMREG PIP4K2A PIPOX PKDCC PKIA PKMYT1 PKNOX2 PLA2G3 PLAAT3 PLAGL1 PLBD2 PLCB2 PLCE1 PLCH1 PLCL1 PLCL2 PLD1 PLEKHA6 PLEKHA7 PLEKHB1 PLEKHG1 PLEKHG4B PLEKHG6 PLIN4 PLOD1 PLP1 PLP2 PLPP3 PLPP4 PLXNA2 PMP22 PNCK PNMA2 PNMA8C PODXL POLA1 POLA2 POLD1 POLD3 POLE POLQ POMZP3 POU2F2 POU3F2 POU3F3 POU3F4 PPARA PPARGC1A PPIC PPIH PPM1D PPM1E PPP1R13L PPP1R14C PPP1R15A PPP1R16B PPP1R1A PPP1R3C PPP3CC PRDM16 PRELID2 PREX2 PRICKLE1 PRICKLE2 PRIMA1 PRKAA2 PRKAR2B PRMT2IP PROCR PROX1 PRR36 PRR7 PRRG3 PRRX1 PSAT1 PSD PSPH PSRC1 PSTPIP2 PTBP2 PTCH2 PTER PTHLH PTK7 PTPRB PTPRK PTPRN PTPRN2 PTPRO PTPRS PTPRZ1 PTX3 PWP2 PWWP3B PXDN PYCR1 PYGB PYGL QDPR QNG1 QPCT QSOX1 RAB11FIP4 RAB11FIP5 RAB20 RAB27B RAB36 RAB39A RAB3A RAB3B RAB3C RAB3IL1 RAB7B RAB8B RAB9A RAD51 RAD51AP1 RAD51B RAD54L RAD9A RADIL RADX RALGAPA2 RALGPS1 RANBP2 RAPGEF5 RASAL2 RASGEF1B RASGRP1 RASGRP2 RASL12 RASSF2 RASSF4 RB1 RBFA RBL1 RBM15 RBM24 RBMS1 RBMS3 RCBTB2 RCOR2 RDH13 RECK RECQL4 REEP1 RELT REM2 REPS2 REXO5 RFC3 RFC4 RFC5 RFX2 RFX3 RFX4 RFXAP RGL1 RGMA RGPD1 RGPD2 RGPD6 RGS14 RGS16 RGS5 RGS8 RHBDL3 RHOJ RHPN1 RIC3 RIDA RIMBP2 RIMKLA RIMS1 RIMS4 RIN1 RIN3 RIPOR2 RIPOR3 RMI1 RNASEH2A RNASEH2C RND1 RND2 RNF144B RNF166 RNF175 RNF19A RNF208 RNFT2 ROBO2 ROBO3 ROR2 RPA2 RPA3 RPP25L RPRM RPS6KA4 RPS6KL1 RRBP1 RRM2 RSPO2 RTN1 RTN4IP1 RUMY3 RUNDC3A RUNX1 RUNX1T1 RUNX2 RUSC2 RYR2 S100A11 S100A16 S100A2 S100A3 S100A6 S1PR1 S1PR3 SAAL1 SALL1 SALL2 SALL3 SALL4 SAMD12 SAMHD1 SAP30 SAPCD2 SARM1 SARS1 SASS6 SATB1 SBK1 SBK2 SC5D SCD5 SCG3 SCHIP1 SCML1 SCML2 SCN2A SCN3B SCN8A SCN9A SCRT1 SCRT2 SCUBE1 SCUBE2 SEC24D SELENBP1 SEMA3E SEMA4A SEMA5A SEMA5B SEMA6A SEMA6B SEMA6D SEPTIN10 SEPTIN3 SEPTIN4 SEPTIN6 SERINC2 SERINC5 SERP2 SERPINB6 SERPINE1 SERPING1 SERPINH1 SETBP1 SETD7 SEZ6 SEZ6L SFI1 SFMBT2 SFRP2 SFXN2 SGCD SGCE SGMS2 SGPP2 SH2D3C SH3BGR SH3BP5 SH3GL2 SH3PXD2A SH3RF3 SHANK2 SHC3 SHC4 SHFL SHH SHISA2 SHISA6 SHISAL1 SHMT2 SIM2 SIPA1L1 SIRPA SIRT5 SIVA1 SIX3 SKA3 SKP2 SLAIN1 SLC12A2 SLC13A3 SLC15A4 SLC16A10 SLC16A2 SLC16A3 SLC17A9 SLC18B1 SLC19A1 SLC19A2 SLC1A2 SLC1A3 SLC1A4 SLC1A5 SLC1A6 SLC22A23 SLC27A3 SLC29A1 SLC29A2 SLC2A8 SLC34A2 SLC35D2 SLC35F2 SLC37A4 SLC38A4 SLC38A6 SLC39A14 SLC41A2 SLC43A2 SLC44A3 SLC44A5 SLC46A3 SLC4A11 SLC4A4 SLC4A8 SLC5A3 SLC66A3 SLC6A9 SLC7A1 SLC7A11 SLC7A5 SLC9A5 SLC9A7 SLCO5A1 SLF1 SLFN5 SLIT1 SLITRK2 SLITRK5 SLITRK6 SMAD7 SMAD9 SMC2 SMC4 SMCO4 SMIM14 SMN1 SMOC1 SNAI2 SNAP25 SNAP91 SNN SNTB1 SOBP SORBS1 SORCS1 SORCS2 SOST SOWAHC SOX1 SOX2 SOX21 SOX3 SOX5 SOX6 SOX8 SP100 SP110 SP8 SPA17 SPACA9 SPAG16 SPATA13 SPATA24 SPATA6 SPATA7 SPC24 SPIN4 SPIRE2 SPOCD1 SPOCK1 SPOCK2 SPON1 SPSB1 SPSB4 SPTBN5 SPX SQSTM1 SRCAP SRCIN1 SRD5A3 SRGAP2B SRGAP3 SRR SRRM4 SRXN1 SSBP4 SSC5D SSH3 SST SSTR2 SSX2IP ST18 ST3GAL5 ST8SIA1 ST8SIA3 ST8SIA4 STAC STARD10 STARD5 STAT6 STBD1 STC2 STEAP3 STING1 STK32A STK38L STMN2 STMN4 STOX1 STOX2 STRA6 STXBP6 STYXL1 SULT1C4 SUMF1 SUN2 SUSD2 SVIP SWAP70 SYBU SYNC SYNE2 SYNGR3 SYNJ1 SYNM SYNPO SYP SYPL2 SYT10 SYT13 SYT2 SYT4 SYT5 SYT7 SYT9 SYTL1 TACC1 TACC3 TAF3 TAGLN2 TAGLN3 TAP2 TBC1D2B TCEAL2 TCEAL5 TCN2 TCP11L2 TCTN2 TEDC1 TEKT2 TEN1 TENM2 TENM3 TES TEX15 TFAP2C TFPI TGFB1 TGFB1I1 TGFB2 TGFB3 TGFBI TGFBR3 TGM2 TH THAP10 THBD THBS1 THBS2 THBS3 THBS4 THNSL2 THOC1 THSD1 THSD7A THTPA TIFA TIMELESS TINCR TIPARP TK1 TLCD3B TLE1 TLE5 TLL1 TLN2 TLR4 TLR6 TMEFF2 TMEM100 TMEM106C TMEM107 TMEM121B TMEM132B TMEM132D TMEM132E TMEM150C TMEM151B TMEM154 TMEM158 TMEM178A TMEM198 TMEM253 TMEM255A TMEM35A TMEM38B TMEM45A TMEM47 TMEM63C TMEM71 TMEM74B TMEM80 TMEM81 TMEM92 TMSB15A TMTC2 TNC TNFAIP8 TNFRSF13C TNFRSF21 TNN TNS1 TNS2 TOB1 TONSL TOR4A TOX2 TOX3 TP53I11 TPD52L1 TPPP3 TPST2 TRABD2B TRAF3IP2 TRAIP TRAPPC9 TRDMT1 TRH TRIB1 TRIB2 TRIB3 TRIL TRIM17 TRIM45 TRIM55 TRIM58 TRIM6 TRIM69 TRIM71 TRIM9 TRMT61B TRMT9B TROAP TRPC3 TRPV1 TRPV3 TSGA10 TSHZ2 TSNAXIP1 TSPAN11 TSPAN15 TSPAN18 TSPAN33 TSPAN7 TSPAN9 TSPO TSPYL5 TTBK1 TTC21A TTC32 TTC39B TTN TTYH1 TUB TUBB4A TUNAR TYMS TYRO3 TYW1B TYW3 UAP1L1 UBASH3B UBE2L6 UBE2QL1 UBXN2B UCHL1 UCK1 UCN2 UGCG UGT8 UHRF1 ULBP3 ULK4 UNC13A UNC5B UNG USP44 USP49 UST VAMP8 VASN VAT1L VCAM1 VEGFA VEPH1 VGF VKORC1 VLDLR VSTM2L VTCN1 VXN WARS1 WDHD1 WDR17 WDR41 WDR45 WDR53 WDR54 WDR76 WDR86 WDR90 WNK3 WNT2B WNT3A WNT5A WNT7A WNT7B WRAP53 WSCD1 XKR4 XKR7 XPR1 XRCC2 XRRA1 XYLT1 YPEL2 YTHDF1 ZBBX ZBED3 ZBTB12 ZBTB16 ZBTB18 ZBTB8B ZC3H12C ZC3HAV1L ZCCHC12 ZDBF2 ZDHHC11B ZFHX4 ZFP14 ZFP2 ZFP69 ZFP82 ZGRF1 ZIC1 ZIC2 ZIC5 ZIK1 ZNF100 ZNF107 ZNF114 ZNF138 ZNF14 ZNF141 ZNF177 ZNF214 ZNF215 ZNF219 ZNF232 ZNF253 ZNF266 ZNF280B ZNF311 ZNF32 ZNF324B ZNF354C ZNF365 ZNF367 ZNF37A ZNF382 ZNF385A ZNF385C ZNF385D ZNF415 ZNF429 ZNF431 ZNF439 ZNF44 ZNF468 ZNF469 ZNF491 ZNF493 ZNF501 ZNF502 ZNF503 ZNF519 ZNF525 ZNF528 ZNF530 ZNF551 ZNF554 ZNF559 ZNF560 ZNF568 ZNF582 ZNF584 ZNF597 ZNF605 ZNF607 ZNF620 ZNF66 ZNF675 ZNF678 ZNF680 ZNF681 ZNF682 ZNF684 ZNF700 ZNF713 ZNF717 ZNF724 ZNF726 ZNF730 ZNF736 ZNF738 ZNF774 ZNF835 ZNF850 ZNF880 ZNF891 ZNF90 ZNF93 ZNG1E ZSCAN16 ZSCAN18 ZSCAN30 ZWINT
Column: jciinsight-10-194445-s136.xls-Supplemental_Table_6-Gene_ID

Paper: PMC12513484 (part 2 of 3)
